Gene lists read by software from the paper's tables and supplementary files (Rummagene). Names were converted to human gene symbols, whatever the organism studied; row order is not kept.

Genes (7): WASHC5, CAPZA1, PYGM, NIPSNAP3A, UCMA, MINAR2, SH3BP5L
Column: pone.0142007.s001.xlsx-large_CNA_annotat-Unnamed_147

Genes (9): ST7L, CHSY3, SLC22A8, ABCA1, KCTD8, RASGRP2, HEATR5A, OPTN, ZNF672
Column: pone.0142007.s001.xlsx-large_CNA_annotat-Unnamed_148

Genes (7): CCDC3, NRXN2, SLC22A6, FSD1L, POLR2K, HIC2, ZNF692
Column: pone.0142007.s001.xlsx-large_CNA_annotat-Unnamed_149

Genes (6): CTTNBP2NL, FKTN, CAMK1D, SLC22A12, CHRM1, YIPF7
Column: pone.0142007.s001.xlsx-large_CNA_annotat-Unnamed_150

Genes (7): GUF1, CDC123, SLC22A11, LYRM7, UBE2L3, TMEM38B, SLC3A2
Column: pone.0142007.s001.xlsx-large_CNA_annotat-Unnamed_151

Genes (8): STX5, PLCB3, YDJC, ZNF462, NUBPL, GNPDA2, NUDT5, TRIB1
Column: pone.0142007.s001.xlsx-large_CNA_annotat-Unnamed_152

Genes (6): TRPT1, SEC61A2, GABRG1, TAF6L, RAD23B, CCDC116
Column: pone.0142007.s001.xlsx-large_CNA_annotat-Unnamed_153

Genes (7): POLR2G, KLF4, TRMT112, DHTKD1, GABRA2, ARHGAP5, SDF2L1
Column: pone.0142007.s001.xlsx-large_CNA_annotat-Unnamed_154

Genes (9): ZNF425, LRATD2, ZBTB3, DDX20, CDC42SE2, ESRRA, UPF2, ACTL7A, AKAP6
Column: pone.0142007.s001.xlsx-large_CNA_annotat-Unnamed_155

Genes (8): TTC9C, PROSER2, MYC, ACTL7B, RAP1A, RAPGEF6, NPAS3, KCNK4
Column: pone.0142007.s001.xlsx-large_CNA_annotat-Unnamed_156

Genes (9): EGLN3, GPR137, ELP1, GSDMC, ECHDC3, ZNF398, PPIL2, BSCL2, FNIP1
Column: pone.0142007.s001.xlsx-large_CNA_annotat-Unnamed_157

Genes (7): ADORA3, USP6NL, ABITRAM, YPEL1, ZNF282, GNG3, CYRIB
Column: pone.0142007.s001.xlsx-large_CNA_annotat-Unnamed_158

Genes (8): ASAP1, ZNF777, UBXN1, C1orf162, MAPK1, CELF2, CTNNAL1, GABRA4
Column: pone.0142007.s001.xlsx-large_CNA_annotat-Unnamed_159

Genes (7): UQCC3, ACSL6, FKBP2, TMEM245, ADCY8, ZNF746, GATA3
Column: pone.0142007.s001.xlsx-large_CNA_annotat-Unnamed_160

Genes (8): TAF3, CSKMT, LDHB, FRRS1L, KRABD3, GABRB1, PPM1F, VEGFB
Column: pone.0142007.s001.xlsx-large_CNA_annotat-Unnamed_161

Genes (7): EPB41L4B, EFR3A, ZNF467, COMMD8, CFL2, DNAJC4, TOP3B
Column: pone.0142007.s001.xlsx-large_CNA_annotat-Unnamed_162

Genes (7): P4HA2, ATP10D, GANAB, FERMT3, BAZ1A, PTPN3, KIN
Column: pone.0142007.s001.xlsx-large_CNA_annotat-Unnamed_163

Genes (8): STIP1, PDLIM4, GIMAP8, B3GAT3, ZWINT, HHLA1, CORIN, ITIH2
Column: pone.0142007.s001.xlsx-large_CNA_annotat-Unnamed_164

Genes (8): NFXL1, KCNQ3, MACROD1, SLC22A4, PALM2AKAP2, ITIH5, PCDH15, ROM1
Column: pone.0142007.s001.xlsx-large_CNA_annotat-Unnamed_165

Genes (7): RARRES2, PPP2R3C, PRKG1, MTA2, PRKCQ, OTUB1, DNAAF11
Column: pone.0142007.s001.xlsx-large_CNA_annotat-Unnamed_167

Genes (7): PFKFB3, TMEM71, NIPAL1, COX8A, REPIN1, IRF1, CSTF2T
Column: pone.0142007.s001.xlsx-large_CNA_annotat-Unnamed_168

Genes (6): ZNF775, PHF20L1, TXK, AHNAK, NAA40, PSMA6
Column: pone.0142007.s001.xlsx-large_CNA_annotat-Unnamed_169

Genes (8): RAD50, RCOR2, SCGB1A1, NFKBIA, A1CF, TG, GIMAP1, RBM17
Column: pone.0142007.s001.xlsx-large_CNA_annotat-Unnamed_170

Genes (8): INSM2, ASRGL1, TXNDC8, IL13, GIMAP4, SLA, TEC, MARK2
Column: pone.0142007.s001.xlsx-large_CNA_annotat-Unnamed_171

Genes (6): BRMS1L, KIF3A, NDRG1, FBH1, SLAIN2, GIMAP2
Column: pone.0142007.s001.xlsx-large_CNA_annotat-Unnamed_173

Genes (6): SPINDOC, INCENP, LPAR1, ZAR1, GDI2, MBIP
Column: pone.0142007.s001.xlsx-large_CNA_annotat-Unnamed_175

Genes (7): ECPAS, OCIAD1, ZFAT, ASB13, TMEM176B, PAPSS2, SOWAHA
Column: pone.0142007.s001.xlsx-large_CNA_annotat-Unnamed_177

Genes (6): ATL3, TMEM176A, KHDRBS3, ZNF483, CALML5, CWH43
Column: pone.0142007.s001.xlsx-large_CNA_annotat-Unnamed_179

Genes (7): PTGR1, RAB3IL1, NKX2-8, DCUN1D4, UQCRQ, NET1, MRPL33
Column: pone.0142007.s001.xlsx-large_CNA_annotat-Unnamed_180

Genes (5): SGCB, LEAP2, TUBAL3, KCNH2, PAX9
Column: pone.0142007.s001.xlsx-large_CNA_annotat-Unnamed_181

Genes (6): SPATA18, FAM135B, FADS3, AFF4, UCN3, SLC25A21
Column: pone.0142007.s001.xlsx-large_CNA_annotat-Unnamed_182

Genes (7): SCFD2, FADS1, MIPOL1, AKR1E2, HSPA4, PLAAT5, COL22A1
Column: pone.0142007.s001.xlsx-large_CNA_annotat-Unnamed_185

Genes (6): FEN1, FSTL4, KCNK9, SLC22A10, FOXA1, FIP1L1
Column: pone.0142007.s001.xlsx-large_CNA_annotat-Unnamed_186

Genes (5): LNX1, KLF6, TRAPPC9, ASIC3, C5orf15
Column: pone.0142007.s001.xlsx-large_CNA_annotat-Unnamed_187

Genes (7): CHIC2, VDAC1, CDK5, CHRAC1, SHOC1, TTC6, SLC22A8
Column: pone.0142007.s001.xlsx-large_CNA_annotat-Unnamed_188

Genes (7): PITRM1, SLC22A6, SLC4A2, AGO2, GSX2, TCF7, MYRF
Column: pone.0142007.s001.xlsx-large_CNA_annotat-Unnamed_189

Genes (9): PTK2, CHRM1, PFKP, DAGLA, SKP1, UGCG, CLEC14A, FASTK, PDGFRA
Column: pone.0142007.s001.xlsx-large_CNA_annotat-Unnamed_190

Genes (5): AGAP3, LRRC10B, PPP2CA, RPL38, PTBP3
Column: pone.0142007.s001.xlsx-large_CNA_annotat-Unnamed_192

Genes (5): DENND3, GBX1, SRD5A3, SAXO4, SEC23A
Column: pone.0142007.s001.xlsx-large_CNA_annotat-Unnamed_193

Genes (6): TMEM165, HSDL2, WDR37, XTBD1, SLC45A4, GEMIN2
Column: pone.0142007.s001.xlsx-large_CNA_annotat-Unnamed_194

Genes (5): CLOCK, CPSF7, ABCF2, TRAPPC6B, JADE2
Column: pone.0142007.s001.xlsx-large_CNA_annotat-Unnamed_195

Genes (8): KIAA1958, PNN, GPR20, CHPF2, PDCL2, SAR1B, IDI1, TMEM216
Column: pone.0142007.s001.xlsx-large_CNA_annotat-Unnamed_196

Genes (5): SMARCD3, CYB561A3, GTPBP4, PTP4A3, SEC24A
Column: pone.0142007.s001.xlsx-large_CNA_annotat-Unnamed_197

Genes (5): TKFC, WDR86, EXOC1, SNX30, DDX46
Column: pone.0142007.s001.xlsx-large_CNA_annotat-Unnamed_199; pone.0142007.s001.xlsx-bacaLgCnaGainLossAnnotat-Unnamed_199

Genes (6): SLC46A2, DDB1, CEP135, CRYGN, TSNARE1, C5orf24
Column: pone.0142007.s001.xlsx-large_CNA_annotat-Unnamed_200

Genes (5): LRFN5, RHEB, ADGRB1, CRACD, VWCE
Column: pone.0142007.s001.xlsx-large_CNA_annotat-Unnamed_201

Genes (5): AASDH, PRKAG2, TXNDC15, ZNF674, FSCB
Column: pone.0142007.s001.xlsx-large_CNA_annotat-Unnamed_202

Genes (5): ZFP37, SLC15A3, GALNTL5, PITX1, PPAT
Column: pone.0142007.s001.xlsx-large_CNA_annotat-Unnamed_203; pone.0142007.s001.xlsx-bacaLgCnaGainLossAnnotat-Unnamed_203

Genes (5): VPS37C, KLHL28, TIFAB, THEM6, PAICS
Column: pone.0142007.s001.xlsx-large_CNA_annotat-Unnamed_205

Genes (7): CD6, KMT2C, PRPF39, CXCL14, LYPD2, ARL9, SLC31A2
Column: pone.0142007.s001.xlsx-large_CNA_annotat-Unnamed_207

Genes (6): DIP2C, TMEM132A, LYNX1, SPMAP2L, CCT8L2, FKBP15
Column: pone.0142007.s001.xlsx-large_CNA_annotat-Unnamed_208

Genes (6): TMEM109, HOPX, FANCM, SLC25A48, SLC31A1, XRCC2
Column: pone.0142007.s001.xlsx-large_CNA_annotat-Unnamed_209

Genes (5): MIS18BP1, PAIP2, PRPF19, CDC26, ACTR3B
Column: pone.0142007.s001.xlsx-large_CNA_annotat-Unnamed_210

Genes (7): MDGA2, REST, SMAD5, STING1, BSPRY, LY6H, CCDC86
Column: pone.0142007.s001.xlsx-large_CNA_annotat-Unnamed_213

Genes (6): NOA1, TRPC7, MS4A10, HDHD3, DPP6, GPIHBP1
Column: pone.0142007.s001.xlsx-large_CNA_annotat-Unnamed_214

Genes (6): SPOCK1, ALAD, UBE2D2, MS4A15, PAXIP1, POLR2B
Column: pone.0142007.s001.xlsx-large_CNA_annotat-Unnamed_215; pone.0142007.s001.xlsx-bacaLgCnaGainLossAnnotat-Unnamed_215

Genes (5): CXXC5, KLHL3, POLE3, IGFBP7, HTR5A
Column: pone.0142007.s001.xlsx-large_CNA_annotat-Unnamed_216; pone.0142007.s001.xlsx-bacaLgCnaGainLossAnnotat-Unnamed_216

Genes (5): RGS3, LRR1, EN2, NAA38, PSD2
Column: pone.0142007.s001.xlsx-large_CNA_annotat-Unnamed_218

Genes (6): ZNF696, NRG2, PKD2L2, ZNF618, CNPY1, MS4A13
Column: pone.0142007.s001.xlsx-large_CNA_annotat-Unnamed_219

Genes (6): WNT8A, DNAAF2, MAFA, AMBP, ADGRL3, CYSTM1
Column: pone.0142007.s001.xlsx-large_CNA_annotat-Unnamed_221

Genes (6): PFDN1, KLHDC1, ZC3H3, MIF4GD, BRD8, KIF12
Column: pone.0142007.s001.xlsx-large_CNA_annotat-Unnamed_222

Genes (7): RBM33, TECRL, KIF20A, KLHDC2, HBEGF, COL27A1, GSDMD
Column: pone.0142007.s001.xlsx-large_CNA_annotat-Unnamed_223

Genes (5): KDM3B, NAPRT, SLC35A4, RNF32, CENPC
Column: pone.0142007.s001.xlsx-large_CNA_annotat-Unnamed_227

Genes (5): REEP2, LMBR1, TMEM268, EEF1D, STAP1
Column: pone.0142007.s001.xlsx-large_CNA_annotat-Unnamed_228

Genes (5): UBA6, TMCO6, NOM1, TIGD5, EGR1
Column: pone.0142007.s001.xlsx-large_CNA_annotat-Unnamed_229

Genes (5): TNFSF15, SOS2, PYCR3, NDUFA2, ETF1
Column: pone.0142007.s001.xlsx-large_CNA_annotat-Unnamed_230

Genes (6): HSPA9, GNRHR, IK, TNFSF8, GFUS, L2HGDH
Column: pone.0142007.s001.xlsx-large_CNA_annotat-Unnamed_231

Genes (6): CTNNA1, TNC, MNX1, DMAC2L, DND1, ZNF623
Column: pone.0142007.s001.xlsx-large_CNA_annotat-Unnamed_232

Genes (6): TMPRSS11D, DNAJB6, PAPPA, MAP4K5, SIL1, HARS2
Column: pone.0142007.s001.xlsx-large_CNA_annotat-Unnamed_234

Genes (6): ATL1, ZMAT2, MAPK15, TMPRSS11A, MATR3, ASTN2
Column: pone.0142007.s001.xlsx-large_CNA_annotat-Unnamed_235

Genes (5): TMPRSS11B, ESYT2, PUF60, BRD10, NIN
Column: pone.0142007.s001.xlsx-large_CNA_annotat-Unnamed_238

Genes (5): PCDHAC2, ABHD12B, TPD52L3, PSD3, YTHDC1
Column: pone.0142007.s001.xlsx-large_CNA_annotat-Unnamed_240

Genes (5): KDM4C, UGT2A1, INTS10, PCDHB15, PTGDR
Column: pone.0142007.s001.xlsx-large_CNA_annotat-Unnamed_247

Genes (5): SLC25A2, CNTRL, HGSNAT, TXNDC16, PTPRD
Column: pone.0142007.s001.xlsx-large_CNA_annotat-Unnamed_249

Genes (5): ERO1A, SULT1E1, EXOSC4, PCDHGA1, TYRP1
Column: pone.0142007.s001.xlsx-large_CNA_annotat-Unnamed_251

Genes (5): STYX, MUC22, CER1, MROH1, CHRNA6
Column: pone.0142007.s001.xlsx-large_CNA_annotat-Unnamed_257

Genes (5): CABS1, DIAPH1, TTC39B, SMIM19, FERMT2
Column: pone.0142007.s001.xlsx-large_CNA_annotat-Unnamed_259

Genes (5): RELL2, DDHD1, VDAC3, PSIP1, HSF1
Column: pone.0142007.s001.xlsx-large_CNA_annotat-Unnamed_261

Genes (5): DKK4, FCHSD1, AMTN, DGAT1, BMP4
Column: pone.0142007.s001.xlsx-large_CNA_annotat-Unnamed_262

Genes (5): CATSPERQ, CDKN3, AMBN, ARAP3, CCDC171
Column: pone.0142007.s001.xlsx-large_CNA_annotat-Unnamed_263

Genes (5): UTP3, ADCK5, PCDH12, CGRRF1, AP3M2
Column: pone.0142007.s001.xlsx-large_CNA_annotat-Unnamed_266

Genes (5): RNF14, KAT6A, CPSF1, BNC2, RUFY3
Column: pone.0142007.s001.xlsx-large_CNA_annotat-Unnamed_267

Genes (5): GCH1, ANK1, SLC39A4, GRSF1, GNPDA1
Column: pone.0142007.s001.xlsx-large_CNA_annotat-Unnamed_268

Genes (6): KIFC2, MOB1B, WDHD1, NDFIP1, GPAT4, CNTLN
Column: pone.0142007.s001.xlsx-large_CNA_annotat-Unnamed_269

Genes (6): SOCS4, FOXH1, SH3GL2, DCK, GINS4, SPRY4
Column: pone.0142007.s001.xlsx-large_CNA_annotat-Unnamed_270

Genes (5): FGF1, SFRP1, MAPK1IP1L, SLC4A4, ADAMTSL1
Column: pone.0142007.s001.xlsx-large_CNA_annotat-Unnamed_272

Genes (5): LRRC14, ATG14, IDO1, YIPF5, PLIN2
Column: pone.0142007.s001.xlsx-large_CNA_annotat-Unnamed_276

Genes (6): COMMD5, PRELID2, ADAM2, RPS19, COX18, KTN1
Column: pone.0142007.s001.xlsx-large_CNA_annotat-Unnamed_279

Genes (5): SH3RF2, ZNF517, PELI2, ACER2, ALB
Column: pone.0142007.s001.xlsx-large_CNA_annotat-Unnamed_281

Genes (5): TMEM260, SLC24A2, PLAC8L1, AFP, RPL8
Column: pone.0142007.s001.xlsx-large_CNA_annotat-Unnamed_282

Genes (6): MLLT3, ADAM32, LARS1, AFM, ZNF34, OTX2
Column: pone.0142007.s001.xlsx-large_CNA_annotat-Unnamed_283

Genes (5): FOCAD, RBM27, RASSF6, EXOC5, ZNF250
Column: pone.0142007.s001.xlsx-large_CNA_annotat-Unnamed_284

Genes (5): ADAM9, ZNF16, AP5M1, HACD4, POU4F3
Column: pone.0142007.s001.xlsx-large_CNA_annotat-Unnamed_285

Genes (6): PPBP, PLEKHA2, CCDC198, GPR151, C8orf33, IFNE
Column: pone.0142007.s001.xlsx-large_CNA_annotat-Unnamed_287

Genes (5): C5orf46, KIAA0586, BAG4, MTHFD2L, LIMCH1
Column: pone.0142007.s001.xlsx-large_CNA_annotat-Unnamed_296

Genes (5): PHOX2B, LSM1, EREG, DACT1, SPINK5
Column: pone.0142007.s001.xlsx-large_CNA_annotat-Unnamed_297

Genes (8): SND1, DEPDC5, DMRTA1, POLD4, LAPTM4B, EFR3A, DCTN3, MGAT1
Column: pone.0142007.s001.xlsx-bacaLgCnaGainLossAnnotat-Unnamed_5

Genes (8): YWHAH, ANKRD13D, ARF5, ELAVL2, MATN2, IGFBP3, PBX1, SIGMAR1
Column: pone.0142007.s001.xlsx-bacaLgCnaGainLossAnnotat-Unnamed_6

Genes (7): ZNF197, HHLA1, PAX4, GALT, GRK2, IGFBP1, NUF2
Column: pone.0142007.s001.xlsx-bacaLgCnaGainLossAnnotat-Unnamed_7

Genes (9): GCC1, IZUMO3, ADCY1, ERICH5, RGS5, KDM2A, HSPE1, KCNQ3, SLC5A4
Column: pone.0142007.s001.xlsx-bacaLgCnaGainLossAnnotat-Unnamed_8

Genes (7): RHOD, CCL27, GTPBP6, BTNL9, ZNF800, FZD8, RGS4
Column: pone.0142007.s001.xlsx-bacaLgCnaGainLossAnnotat-Unnamed_9

Genes (7): GRM8, CCDC190, POP1, PLCXD1, TUSC1, CCL19, DNAAF11
Column: pone.0142007.s001.xlsx-bacaLgCnaGainLossAnnotat-Unnamed_10

Genes (8): NIPAL2, TMEM71, HSD17B7, SHOX, CCNY, OR2V1, CAAP1, CCL21
Column: pone.0142007.s001.xlsx-bacaLgCnaGainLossAnnotat-Unnamed_11

Genes (9): IFT74, PDIA4, KCNS2, CSF2RA, TG, POT1, CUL2, TRIM41, UAP1
Column: pone.0142007.s001.xlsx-bacaLgCnaGainLossAnnotat-Unnamed_13

Genes (8): C11orf86, UHMK1, EZH2, SLA, STK3, LRRC19, RACK1, GPR37
Column: pone.0142007.s001.xlsx-bacaLgCnaGainLossAnnotat-Unnamed_14

Genes (9): TEK, CUL1, IL3RA, CCN4, TRIM52, SH2D1B, PC, OSR2, PARD3
Column: pone.0142007.s001.xlsx-bacaLgCnaGainLossAnnotat-Unnamed_15

Genes (7): DNAJB5, MOB3B, HYAL4, ASMT, RBM14, TPK1, ATF6
Column: pone.0142007.s001.xlsx-bacaLgCnaGainLossAnnotat-Unnamed_19

Genes (9): FBXO43, KHDRBS3, CTSF, FCRLA, LINGO2, ASMTL, LMOD2, PIGO, NOBOX
Column: pone.0142007.s001.xlsx-bacaLgCnaGainLossAnnotat-Unnamed_22

Genes (9): OR2A14, PCP4L1, RUSC2, DMTF1, COL22A1, ANKRD62, CD99, GFPT2, MRPL11
Column: pone.0142007.s001.xlsx-bacaLgCnaGainLossAnnotat-Unnamed_28

Genes (8): TRAPPC9, MAPK9, TMEM215, SLC29A2, GYG2, OR2A25, TOMM40L, ANKRD46
Column: pone.0142007.s001.xlsx-bacaLgCnaGainLossAnnotat-Unnamed_30

Genes (9): SNX31, OR2A5, RAB18, RASGEF1C, CROT, CHRAC1, APTX, NDUFS2, ARSD
Column: pone.0142007.s001.xlsx-bacaLgCnaGainLossAnnotat-Unnamed_31

Genes (9): OR6B1, PABPC1, RNF130, BRMS1, ADAMTS4, ARSH, ABCB4, AGO2, TESK1
Column: pone.0142007.s001.xlsx-bacaLgCnaGainLossAnnotat-Unnamed_32

Genes (8): SMU1, YWHAZ, KATNB1, CD72, B4GALT3, PTK2, RIN1, TBC1D9B
Column: pone.0142007.s001.xlsx-bacaLgCnaGainLossAnnotat-Unnamed_33

Genes (7): TMEM151A, CCDC107, UFC1, MRNIP, B4GALT1, ZNF706, SLC25A40
Column: pone.0142007.s001.xlsx-bacaLgCnaGainLossAnnotat-Unnamed_35

Genes (9): DENND3, BAG1, DEDD, SQSTM1, DBF4, TCAF1, PRKX, GRHL2, YIF1A
Column: pone.0142007.s001.xlsx-bacaLgCnaGainLossAnnotat-Unnamed_36

Genes (8): SLC45A4, NIT1, SPINK4, CA9, CNIH2, NCALD, TCAF2, ADAM22
Column: pone.0142007.s001.xlsx-bacaLgCnaGainLossAnnotat-Unnamed_37

Genes (7): AQP7, ZNF280B, KLC2, STEAP4, GPR20, TLN1, KLHDC9
Column: pone.0142007.s001.xlsx-bacaLgCnaGainLossAnnotat-Unnamed_39

Genes (10): MGAT4B, NECTIN4, PTP4A3, TAS2R16, ACBD5, RRM2B, CREB3, NFX1, PRAME, PACS1
Column: pone.0142007.s001.xlsx-bacaLgCnaGainLossAnnotat-Unnamed_40

Genes (8): SF3B2, LTC4S, GBA2, ABI1, AQP3, UBR5, ARHGAP30, EPHA1
Column: pone.0142007.s001.xlsx-bacaLgCnaGainLossAnnotat-Unnamed_41

Genes (6): MAML1, NOL6, ZYX, RGP1, GAL3ST3, F11R
Column: pone.0142007.s001.xlsx-bacaLgCnaGainLossAnnotat-Unnamed_42

Genes (8): CANX, PUDP, CATSPER1, FAM131B, PDSS1, TSNARE1, MSMP, UBE2R2
Column: pone.0142007.s001.xlsx-bacaLgCnaGainLossAnnotat-Unnamed_43

Genes (6): NPR2, ODF1, TMEM139, ADGRB1, CBY3, BANF1
Column: pone.0142007.s001.xlsx-bacaLgCnaGainLossAnnotat-Unnamed_44

Genes (7): UBAP2, STS, SPAG8, EIF1AD, KLF10, CD244, APBB1IP
Column: pone.0142007.s001.xlsx-bacaLgCnaGainLossAnnotat-Unnamed_45

Genes (8): GAD2, SART1, TAS2R40, LY9, DCAF12, HINT2, RUFY1, AZIN1
Column: pone.0142007.s001.xlsx-bacaLgCnaGainLossAnnotat-Unnamed_46

Genes (9): GPR158, CD48, PNPLA4, PIP, KIF24, ATP6V1C1, THEM6, FAM221B, ADAMTS2
Column: pone.0142007.s001.xlsx-bacaLgCnaGainLossAnnotat-Unnamed_48

Genes (8): THNSL1, BAALC, C11orf68, SLURP1, TMEM8B, ANOS1, ZNF354C, NUDT2
Column: pone.0142007.s001.xlsx-bacaLgCnaGainLossAnnotat-Unnamed_49

Genes (8): ENKUR, MYORG, OR13J1, FOSL1, GRM6, LYPD2, OR6V1, CD84
Column: pone.0142007.s001.xlsx-bacaLgCnaGainLossAnnotat-Unnamed_50

Genes (6): HRCT1, ZNF454, FAM219A, LYNX1, PRTFDC1, CCDC85B
Column: pone.0142007.s001.xlsx-bacaLgCnaGainLossAnnotat-Unnamed_51

Genes (8): RSPH14, ZNF354B, SOFU1, CTSW, CTHRC1, DNAI1, ARHGAP21, SLAMF6
Column: pone.0142007.s001.xlsx-bacaLgCnaGainLossAnnotat-Unnamed_53

Genes (8): VANGL2, EFEMP2, GNAZ, OR1G1, SLC25A32, TRPV6, LY6E, DCTN3
Column: pone.0142007.s001.xlsx-bacaLgCnaGainLossAnnotat-Unnamed_54

Genes (6): DCAF13, RAB36, NHLH1, KIAA1217, EPHB6, MUS81
Column: pone.0142007.s001.xlsx-bacaLgCnaGainLossAnnotat-Unnamed_55

Genes (7): COPA, DCSTAMP, RPA3, GPIHBP1, C10orf67, BCR, SNX32
Column: pone.0142007.s001.xlsx-bacaLgCnaGainLossAnnotat-Unnamed_57

Genes (6): MSRB2, COL23A1, AP5B1, GLIPR2, GLI4, PEA15
Column: pone.0142007.s001.xlsx-bacaLgCnaGainLossAnnotat-Unnamed_60

Genes (5): CCIN, KAT5, ARMC3, CASQ1, PHYKPL
Column: pone.0142007.s001.xlsx-bacaLgCnaGainLossAnnotat-Unnamed_61

Genes (5): MAFA, ABRA, SIPA1, RNF38, NHP2
Column: pone.0142007.s001.xlsx-bacaLgCnaGainLossAnnotat-Unnamed_64

Genes (6): LRRC75B, IGSF8, ZC3H3, PCNX3, RMND5B, MELK
Column: pone.0142007.s001.xlsx-bacaLgCnaGainLossAnnotat-Unnamed_65

Genes (5): PAX5, MAP3K11, SPAG6, KCNJ9, GSDMD
Column: pone.0142007.s001.xlsx-bacaLgCnaGainLossAnnotat-Unnamed_66

Genes (5): B4GALT7, RSPO2, COMMD3, GRHPR, SUSD2
Column: pone.0142007.s001.xlsx-bacaLgCnaGainLossAnnotat-Unnamed_68

Genes (6): CABIN1, DNAJC1, EIF3E, ZBTB5, SCYL1, PRSS58
Column: pone.0142007.s001.xlsx-bacaLgCnaGainLossAnnotat-Unnamed_69

Genes (5): MLLT10, YTHDC2, EEF1D, SLAMF9, FBXO10
Column: pone.0142007.s001.xlsx-bacaLgCnaGainLossAnnotat-Unnamed_71

Genes (5): SKIDA1, PYCR3, GSTT1, TAGLN2, MUC3A
Column: pone.0142007.s001.xlsx-bacaLgCnaGainLossAnnotat-Unnamed_73

Genes (7): SLC25A45, TRMT10B, CFAP45, PGGT1B, TAS2R38, PLXDC2, ZNF623
Column: pone.0142007.s001.xlsx-bacaLgCnaGainLossAnnotat-Unnamed_75

Genes (6): TIGD3, CCDC112, CLEC5A, VSIG8, EXOSC3, TMEM74
Column: pone.0142007.s001.xlsx-bacaLgCnaGainLossAnnotat-Unnamed_76

Genes (6): FEM1C, MAPK15, EPC1, NUDCD1, CDC42EP2, FCRL6
Column: pone.0142007.s001.xlsx-bacaLgCnaGainLossAnnotat-Unnamed_78

Genes (5): CRP, SCRIB, EBAG9, KIF5B, SHB
Column: pone.0142007.s001.xlsx-bacaLgCnaGainLossAnnotat-Unnamed_80

Genes (6): PUF60, SYBU, CDO1, POLA2, ARHGAP12, TAS2R5
Column: pone.0142007.s001.xlsx-bacaLgCnaGainLossAnnotat-Unnamed_81

Genes (5): ZEB1, SSBP1, ATG12, SMARCB1, IGFBPL1
Column: pone.0142007.s001.xlsx-bacaLgCnaGainLossAnnotat-Unnamed_83

Genes (7): ZNF438, PLEC, CCDC180, DERL3, CAPN1, AP3S1, OR10J1
Column: pone.0142007.s001.xlsx-bacaLgCnaGainLossAnnotat-Unnamed_84

Genes (6): FCER1A, CHCHD10, SPDYC, TSTD2, COMMD10, JCAD
Column: pone.0142007.s001.xlsx-bacaLgCnaGainLossAnnotat-Unnamed_87

Genes (6): SEMA6A, MTPAP, NCBP1, SYVN1, GRINA, C22orf15
Column: pone.0142007.s001.xlsx-bacaLgCnaGainLossAnnotat-Unnamed_88

Genes (8): MAP3K8, ACKR1, SPATC1, BRAF, CSMD3, XPA, VPS51, VPREB3
Column: pone.0142007.s001.xlsx-bacaLgCnaGainLossAnnotat-Unnamed_89

Genes (8): OR6N2, DMXL1, CDCA5, TRPS1, EXOSC4, RAB19, MPP7, ANP32B
Column: pone.0142007.s001.xlsx-bacaLgCnaGainLossAnnotat-Unnamed_94

Genes (6): OR6N1, TNFAIP8, SLC37A3, NAALADL1, NANS, ZFTRAF1
Column: pone.0142007.s001.xlsx-bacaLgCnaGainLossAnnotat-Unnamed_95

Genes (6): SNX15, CORO2A, WDR97, HSD17B4, EIF3H, PARP12
Column: pone.0142007.s001.xlsx-bacaLgCnaGainLossAnnotat-Unnamed_97

Genes (5): FAM170A, TBXAS1, TBC1D2, UTP23, ARL2
Column: pone.0142007.s001.xlsx-bacaLgCnaGainLossAnnotat-Unnamed_98

Genes (5): RAD21, ARL5B, GABBR2, BATF2, OR6K2
Column: pone.0142007.s001.xlsx-bacaLgCnaGainLossAnnotat-Unnamed_99

Genes (6): MROH1, PRODH, ANKS6, MAJIN, AARD, NSUN6
Column: pone.0142007.s001.xlsx-bacaLgCnaGainLossAnnotat-Unnamed_100

Genes (6): TONSL, PPP2R5B, GALNT12, CACNB2, HIPK2, SLC30A8
Column: pone.0142007.s001.xlsx-bacaLgCnaGainLossAnnotat-Unnamed_101

Genes (6): SLC39A12, EXT1, TGFBR1, EHD1, PRR16, CLEC2L
Column: pone.0142007.s001.xlsx-bacaLgCnaGainLossAnnotat-Unnamed_103

Genes (7): SPTA1, CDC42BPG, ZDHHC8, SAMD12, RPS15A, ALG2, HSF1
Column: pone.0142007.s001.xlsx-bacaLgCnaGainLossAnnotat-Unnamed_104

Genes (6): RANBP1, LUC7L2, DGAT1, TNFRSF11B, OR10Z1, MAP4K2
Column: pone.0142007.s001.xlsx-bacaLgCnaGainLossAnnotat-Unnamed_105

Genes (8): OR10X1, CATSPERQ, UBN2, STAM, COLEC10, TRMT2A, ARL6IP1, SF1
Column: pone.0142007.s001.xlsx-bacaLgCnaGainLossAnnotat-Unnamed_106

Genes (5): HACD1, IFT56, OR6P1, DGCR8, PYGM
Column: pone.0142007.s001.xlsx-bacaLgCnaGainLossAnnotat-Unnamed_107

Genes (5): ST8SIA6, RASGRP2, FBXL6, ZC3HAV1, OR6Y1
Column: pone.0142007.s001.xlsx-bacaLgCnaGainLossAnnotat-Unnamed_108

Genes (5): ZC3HAV1L, NRXN2, ADCK5, ENPP2, ARVCF
Column: pone.0142007.s001.xlsx-bacaLgCnaGainLossAnnotat-Unnamed_109

Genes (6): CPSF1, KIAA1549, TAF2, SRFBP1, TRDMT1, SLC22A12
Column: pone.0142007.s001.xlsx-bacaLgCnaGainLossAnnotat-Unnamed_110

Genes (7): SLC22A11, TMEM213, CUBN, DSCC1, GNB1L, SLC39A4, LOX
Column: pone.0142007.s001.xlsx-bacaLgCnaGainLossAnnotat-Unnamed_111

Genes (7): DEPTOR, ZNF474, SVOPL, PLCB3, KIFC2, TBX1, RSU1
Column: pone.0142007.s001.xlsx-bacaLgCnaGainLossAnnotat-Unnamed_112

Paper: PMC4641597 (part 2 of 3)
